Source: Rummagene, which extracts columns of genes from supplementary tables. Genes are given as human symbols even where the study used another organism, and not in the table's order.

Genes (109): SETD6, PUS3, TSPAN17, CD151, SPTB, GNAS, DNASE1L2, DOT1L, ELOF1, NCLN, DNMT1, HSP90AB1, SCYL1, REXO1, MRI1, AMD1, HELZ2, G6PD, USF1, RPL18, PPDPF, TPRG1L, WDR83OS, AP3D1, RASL11A, CUL4A, PSMC5, PPAN, PA2G4, RPLP1, GPS1, SUGP1, UPF1, COL6A1, FLNC, GTF2F1, RPLP0, TECPR1, MRPL30, HOOK2, MRPL19, WDR24, BIRC2, RAE1, TLK1, RPL19, EEF2, RBFA, PPP2R5D, KHSRP, MICAL1, PC, PTBP1, PMPCA, LAMA5, RNF213, STIP1, COL16A1, LMNB2, PABPC4, CACTIN, RPL3, RPL28, DYNC1H1, UBXN6, BIRC6, TMC6, GIT1, KIF2C, NUDC, MTFR2, PRDM10, FOXM1, DDX18, POLR2E, ABCF1, ABCF2, RPS6, MYO9B, FASN, CHFR, UNC93B1, CHD4, LAMB2, OSGEPL1, KRT8, WARS1, CDC6, RPS2, PALD1, CRIP2, AP1M2, C1orf35, RPS18, JUP, NDUFS2, TNPO1, UBA52, ATG2A, NDUFA13, GUCY2F, SERINC1, HGS, SRM, KIF4A, HMGB3, RPL37, GAPDH, POLE
Column: supp_gr.262261.120_SupplementalTableS1.xlsx-Sheet1-Unnamed_3
Caption: Supplemental Material

Paper: PMC7605268
